Paper: PMC3979408
Gene lists read by software from the paper's tables and supplementary files (Rummagene). Names were converted to human gene symbols, whatever the organism studied; row order is not kept.

Column: supp_M113.540906_jbc.M113.540906-2.xlsx-Merm1-Unnamed_13
Caption: Supplemental Data
Genes (184): KRT6A, DCD, PHB1, RPL10A, MRPS26, KRT16, CNIH4, QPCTL, TRMT112, TIMM50, MRPS31, HSP90AA1, PDE4D, HSP90AB1, RPL10, KRT2, TUBB6, DDOST, MRPS28, TUBA1B, DNAJA3, ATP5F1B, EPRS1, SEC61B, TTC34, HAX1, IQGAP2, KRT5, HSPA1B, ATP5F1C, PRKAR1A, MRPS34, CHP1, CDK1, ACTG1, KRT15, KRT14, ASB18, RPS3, PYCR2, CDC42EP1, RPS20, FKBP8, DPM1, CDIPT, SRP72, AIFM1, CCT5, TUBB4A, RPS3A, RPS4X, HSPA8, PRPF8, TUBA1C, PRKDC, RPS7, PHB2, RPS15A, CDKN2A, RPL15, YWHAE, GCDH, UBC, FBL, ACAT1, HSPA5, TARS2, PSME3, MAGED2, SLC27A4, SRP68, HUWE1, RPLP0, PSMA8, CCT4, EARS2, MRPS2, RPL24, HNRNPH1, YBX1, PSMC2, HNRNPA1, RPL27A, XRCC6, MRPL4, EEF1A1, ERAL1, RPL23A, CLTC, CSNK2A1, RUVBL2, RPS6, IGF2BP1, RPL14, CACNA1D, NME1-NME2, SPTLC1, KRT1, RUVBL1, RPL11, RAF1, STIP1, SHC1, RPS14, RPS10, ACADM, RPS25, ALB, RPS13, RPL26, CAD, RPL35, MAD2L1, MRPS7, RPL31, BAG2, RPS9, SSBP1, TUFM, DDX17, RPL29, DIMT1, TOR1AIP2, NAP1L4, CCT2, CCT3, HAT1, RPL4, MRPS22, DNAJA1, HNRNPF, RPS5, TUBG1, UBE2O, SLC25A3, RPN1, KRT10, FASTKD5, RPL7, QTRT2, MRPS25, BUD23, MRPS9, HSPD1, ARMC6, SEC61A1, CCT6A, TUBB4B, NAP1L1, GTF3C1, DNAJA2, RPS16, SUCLG1, VDAC2, SLC7A5, RBBP7, DDX28, MRM3, RPL8, UBR5, KRT9, C1QBP, HSPB1, GCN1, RPL22, IMPA2, TCP1, MRPS23, SERPINH1, SLC25A5, RPL13, IRS4, ATXN7, RNGTT, RPS8, CCT8, TUBB2A, HSPA9, HACD3, VPS4A, CCT7, PHGDH, UMPS, ATP5F1A

Column: supp_M113.540906_jbc.M113.540906-2.xlsx-Phalo-Unnamed_13
Caption: Supplemental Data
Genes (50): KRT14, USP9X, LMNA, KRT2, LDHA, KRT13, KRT9, ELOB, HRNR, HSPA8, FLG2, KRT5, CSTA, MAD2L1, DSG1, KRT6B, KRT17, S100A9, HSPA5, KRT16, KRT1, KRT4, CALML3, DCD, TTN, KRT6C, KRT10, EEF1A2, SHC1, IMPA2, FLG, PDE4D, HSPA1B, SBSN, ACTG1, HSPB1, KRT3, AZGP1, DSP, ELOC, HSPA4, KRT6A, S100A8, ALB, CALML5, DSC1, CRB1, HSPA9, LGALS7, LYZ
